Paper: PMC13649571
Source: Rummagene, which extracts columns of genes from supplementary tables. Genes are given as human symbols even where the study used another organism, and not in the table's order.

Column: 41588_2026_2738_MOESM4_ESM.xlsx-Table_7-Bait_panel_gene_list
Genes (322): ABL1, ACVR1, ACVR1B, ACVR2A, AJUBA, AKT1, ALB, ALK, AMER1, APC, AR, ARHGAP35, ARID1A, ARID1B, ARID2, ARID5B, ASXL1, ATM, ATP1A1, ATP1B1, ATP2A2, ATP2B3, ATP7B, ATR, ATRX, AXIN1, AXIN2, B2M, BAP1, BCOR, BIRC3, BRAF, BRCA1, BRCA2, CACNA1D, CALR, CARD11, CASP8, CBFB, CBL, CBLB, CCND1, CCNE1, CCNQ, CD58, CD79A, CD79B, CDC73, CDH1, CDK12, CDK4, CDK6, CDKN1A, CDKN1B, CDKN2A, CDKN2B, CDKN2C, CEBPA, CFH, CIB3, CIC, CMTR2, CNOT3, COL2A1, CPA2, CREBBP, CRLF2, CSF1R, CSF3R, CTCF, CTNNA1, CTNNB1, CUL3, CUX1, CXCR4, CYLD, DAXX, DDR2, DDX3X, DICER1, DNM2, DNMT3A, EEF1A1, EGFR, EIF1AX, ELF3, EML4, EP300, EPHA2, EPS15, ERBB2, ERBB3, ERCC2, ERG, ERRFI1, ESR1, ETNK1, EZH2, FAT1, FAT2, FBXO11, FBXW7, FGFR1, FGFR2, FGFR3, FLT1, FLT3, FLT4, FOSL2, FOXA1, FOXA2, FOXL2, FOXP1, FOXQ1, FTH1, FTL, FUBP1, GAGE12J, GATA1, GATA2, GATA3, GATA4, GJA1, GNA11, GNA13, GNAQ, GNAS, GPS2, GRIN2A, H2BC5, H3-3A, H3-3B, H3C2, HAMP, HFE, HGF, HJV, HLA-A, HLA-B, HLA-C, HNF1A, HOXB3, HRAS, IDH1, IDH2, IGF1R, IGSF3, IKBKB, IKZF1, IL6R, IL6ST, IL7R, IRF2, IRF4, JAK1, JAK2, JAK3, KCNJ5, KDM5C, KDM6A, KDR, KEAP1, KIT, KLF4, KLF5, KLF6, KMT2A, KMT2B, KMT2C, KMT2D, KRAS, LIPF, LRP1B, MAP2K1, MAP2K2, MAP2K4, MAP2K7, MAP3K1, MAX, MED12, MEN1, MET, MGA, MLH1, MPL, MSH2, MSH6, MTOR, MYC, MYCN, MYD88, MYOD1, NCOR1, NF1, NF2, NFE2L2, NFKBIE, NKX2-1, NOTCH1, NOTCH2, NOTCH3, NOTCH4, NPM1, NQO1, NRAS, NSD1, NT5C2, NTRK3, PALB2, PAX5, PBRM1, PCLO, PCMTD1, PDGFRA, PDYN, PHF6, PHOX2B, PIK3CA, PIK3R1, PIK3R3, PLCG1, PLEKHS1, POLE, POT1, POU2AF1, PPM1D, PPP2R1A, PPP6C, PRDM1, PREX2, PRKACA, PRKAR1A, PTCH1, PTEN, PTPN11, PTPN3, PTPRB, QKI, RAC1, RAC2, RAD21, RASA1, RB1, RBM10, RET, RHBDF2, RHOA, RHOB, RIT1, RNF43, ROBO2, RPL10, RPL22, RPL5, RPS6KA3, RREB1, RUNX1, SERPINA1, SETBP1, SETD2, SF3B1, SFTPA1, SFTPB, SFTPC, SH2B3, SLC10A1, SLC40A1, SMAD2, SMAD4, SMARCA4, SMARCB1, SMC3, SMO, SMTNL2, SOCS1, SOX2, SOX9, SPEN, SPOP, SRC, SRSF2, STAG2, STAT3, STAT5B, STK11, SUFU, TBL1XR1, TBX3, TCF7L2, TEK, TENM1, TENT5C, TERT, TET2, TFR2, TG, TGFBR2, TGIF1, TMEM170A, TMEM51, TNFAIP3, TNFRSF14, TP53, TP63, TRAF7, TSC1, TSC2, TSHR, TYRO3, U2AF1, UBR5, VCF1, VEGFA, VHL, WT1, XBP1, XIRP2, XPO1, ZFHX3, ZFP36L1, ZNF750, ZRSR2

Column: 41588_2026_2738_MOESM4_ESM.xlsx-Table_8-gene
Genes (414): ABL1, ACAA1, ACVR1, ACVR1B, ACVR2A, ADAM30, AJUBA, AKT1, ALB, ALK, AMER1, AMPD1, APC, AR, ARHGAP35, ARID1A, ARID1B, ARID2, ARID5B, ART5, ASXL1, ATM, ATP1A1, ATP1B1, ATP2A2, ATP2B3, ATP7B, ATR, ATRX, ATXN2, AXIN1, AXIN2, B2M, B3GALT2, BAP1, BCOR, BEST1, BIRC3, BMPR2, BRAF, BRCA1, BRCA2, C12orf43, CA5B, CACNA1D, CALR, CARD11, CASP8, CBFB, CBL, CBLB, CCDC117, CCDC15, CCND1, CCNE1, CCNQ, CD58, CD79A, CD79B, CDC42BPG, CDC73, CDH1, CDK12, CDK4, CDK6, CDKN1A, CDKN1B, CDKN2A, CDKN2B, CDKN2C, CEBPA, CFH, CIB3, CIC, CMTR2, CNOT3, COG1, COL2A1, CPA2, CPA4, CREBBP, CRLF2, CSF1R, CSF3R, CTCF, CTNNA1, CTNNB1, CUL3, CUX1, CXCR4, CYLD, CYP27B1, DAXX, DDR2, DDX3X, DICER1, DNAH1, DNAJB8, DNASE1L1, DNM2, DNMT3A, DOCK3, EEF1A1, EGFR, EIF1AX, EIF5A, ELF3, EML4, EP300, EPHA2, EPS15, ERBB2, ERBB3, ERCC2, ERG, ERRFI1, ESR1, ESRP1, ETNK1, EZH2, FAM20A, FARSA, FAT1, FAT2, FBXO11, FBXW7, FGFR1, FGFR2, FGFR3, FLT1, FLT3, FLT4, FOSL2, FOXA1, FOXA2, FOXL2, FOXP1, FOXQ1, FTH1, FTL, FUBP1, GAGE12J, GATA1, GATA2, GATA3, GATA4, GJA1, GLT8D1, GLYR1, GNA11, GNA13, GNAQ, GNAS, GNL3, GPS2, GRIN2A, GSE1, GYS1, H1-6, H2AC4, H2BC5, H3-3A, H3-3B, H3C2, H3C3, H4C2, H4C3, H4C4, HAMP, HFE, HGF, HJV, HLA-A, HLA-B, HLA-C, HNF1A, HOXB1, HOXB3, HRAS, IDH1, IDH2, IGF1R, IGFLR1, IGSF3, IKBKB, IKZF1, IL31RA, IL6R, IL6ST, IL7R, IQCC, IRF2, IRF4, JAK1, JAK2, JAK3, KCNJ5, KCNMB3, KDM5C, KDM6A, KDR, KEAP1, KIT, KLF4, KLF5, KLF6, KMT2A, KMT2B, KMT2C, KMT2D, KRAS, LETM1, LIPF, LRP1B, LRRC56, LSR, MAP2K1, MAP2K2, MAP2K4, MAP2K7, MAP3K1, MAP4K5, MAX, MED12, MEN1, MET, MFSD11, MGA, MINAR1, MLH1, MPL, MRE11, MSH2, MSH6, MTNAP1, MTOR, MYC, MYCN, MYD88, MYLK, MYOD1, NCOR1, NEURL4, NEXN, NF1, NF2, NFE2L2, NFKBIE, NKX2-1, NOB1, NOD1, NOTCH1, NOTCH2, NOTCH3, NOTCH4, NPM1, NPR3, NQO1, NR2C2, NRAS, NSD1, NT5C2, NTRK3, OASL, OMG, OR51E2, PALB2, PAX5, PAX6, PBRM1, PCLO, PCMTD1, PDE4A, PDGFRA, PDGFRB, PDYN, PGAP3, PHF2, PHF6, PHOX2B, PIK3CA, PIK3R1, PIK3R3, PKD1L1, PLCG1, PLEKHA6, PLEKHS1, POLE, POMGNT1, POT1, POU2AF1, PPM1D, PPP2R1A, PPP6C, PRDM1, PREX2, PRKACA, PRKAR1A, PRKDC, PRTG, PTCH1, PTEN, PTPN11, PTPN3, PTPRB, QKI, RAC1, RAC2, RAD21, RASA1, RB1, RBM10, RET, RGL2, RGS12, RHBDF2, RHOA, RHOB, RIPOR1, RIT1, RNF207, RNF43, RNPEP, ROBO2, ROCK1, RPL10, RPL22, RPL5, RPS6KA3, RREB1, RUNX1, SEC16A, SERPINA1, SETBP1, SETD1B, SETD2, SF3B1, SFTPA1, SFTPB, SFTPC, SH2B3, SLC10A1, SLC39A10, SLC40A1, SLC60A2, SMAD2, SMAD4, SMARCA4, SMARCB1, SMC3, SMO, SMTNL2, SOCS1, SOX2, SOX9, SPEN, SPOP, SRC, STAG2, STAT3, STAT5B, STK11, SUFU, SYNJ2, TAPBP, TBCK, TBL1XR1, TBX3, TCF7L2, TEK, TENM1, TENT5C, TERT, TET2, TFR2, TG, TGFBR2, TGIF1, TIE1, TMC4, TMED1, TMEM106C, TMEM170A, TMEM51, TMEM60, TNFAIP3, TNFRSF14, TNP2, TP53, TP63, TRAF7, TSC1, TSC2, TSHR, TSPAN1, TSR2, TTK, TYRO3, U2AF1, UBR5, USP40, VCF1, VEGFA, VHL, WDR87, WRAP53, WT1, XBP1, XIRP2, XPO1, ZFHX3, ZFP36L1, ZNF750, ZRSR2

Column: 41588_2026_2738_MOESM4_ESM.xlsx-Table_9-gene_name; 41588_2026_2738_MOESM4_ESM.xlsx-Table_10-gene_name; 41588_2026_2738_MOESM4_ESM.xlsx-Table_11-gene_name; 41588_2026_2738_MOESM4_ESM.xlsx-Table_12-gene_name; 41588_2026_2738_MOESM4_ESM.xlsx-Table_13-gene_name
Genes (321): ABL1, ACVR1, ACVR1B, ACVR2A, AJUBA, AKT1, ALB, ALK, AMER1, APC, AR, ARHGAP35, ARID1A, ARID1B, ARID2, ARID5B, ASXL1, ATM, ATP1A1, ATP1B1, ATP2A2, ATP2B3, ATP7B, ATR, ATRX, AXIN1, AXIN2, B2M, BAP1, BCOR, BIRC3, BRAF, BRCA1, BRCA2, CACNA1D, CALR, CARD11, CASP8, CBFB, CBL, CBLB, CCND1, CCNE1, CCNQ, CD58, CD79A, CD79B, CDC73, CDH1, CDK12, CDK4, CDK6, CDKN1A, CDKN1B, CDKN2B, CDKN2C, CEBPA, CFH, CIB3, CIC, CMTR2, CNOT3, COL2A1, CPA2, CREBBP, CRLF2, CSF1R, CSF3R, CTCF, CTNNA1, CTNNB1, CUL3, CUX1, CXCR4, CYLD, DAXX, DDR2, DDX3X, DICER1, DNM2, DNMT3A, EEF1A1, EGFR, EIF1AX, ELF3, EML4, EP300, EPHA2, EPS15, ERBB2, ERBB3, ERCC2, ERG, ERRFI1, ESR1, ETNK1, EZH2, FAT1, FAT2, FBXO11, FBXW7, FGFR1, FGFR2, FGFR3, FLT1, FLT3, FLT4, FOSL2, FOXA1, FOXA2, FOXL2, FOXP1, FOXQ1, FTH1, FTL, FUBP1, GAGE12J, GATA1, GATA2, GATA3, GATA4, GJA1, GNA11, GNA13, GNAQ, GNAS, GPS2, GRIN2A, H2BC5, H3-3A, H3-3B, H3C2, HAMP, HFE, HGF, HJV, HLA-A, HLA-B, HLA-C, HNF1A, HOXB3, HRAS, IDH1, IDH2, IGF1R, IGSF3, IKBKB, IKZF1, IL6R, IL6ST, IL7R, IRF2, IRF4, JAK1, JAK2, JAK3, KCNJ5, KDM5C, KDM6A, KDR, KEAP1, KIT, KLF4, KLF5, KLF6, KMT2A, KMT2B, KMT2C, KMT2D, KRAS, LIPF, LRP1B, MAP2K1, MAP2K2, MAP2K4, MAP2K7, MAP3K1, MAX, MED12, MEN1, MET, MGA, MLH1, MPL, MSH2, MSH6, MTOR, MYC, MYCN, MYD88, MYOD1, NCOR1, NF1, NF2, NFE2L2, NFKBIE, NKX2-1, NOTCH1, NOTCH2, NOTCH3, NOTCH4, NPM1, NQO1, NRAS, NSD1, NT5C2, NTRK3, PALB2, PAX5, PBRM1, PCLO, PCMTD1, PDGFRA, PDYN, PHF6, PHOX2B, PIK3CA, PIK3R1, PIK3R3, PLCG1, PLEKHS1, POLE, POT1, POU2AF1, PPM1D, PPP2R1A, PPP6C, PRDM1, PREX2, PRKACA, PRKAR1A, PTCH1, PTEN, PTPN11, PTPN3, PTPRB, QKI, RAC1, RAC2, RAD21, RASA1, RB1, RBM10, RET, RHBDF2, RHOA, RHOB, RIT1, RNF43, ROBO2, RPL10, RPL22, RPL5, RPS6KA3, RREB1, RUNX1, SERPINA1, SETBP1, SETD2, SF3B1, SFTPA1, SFTPB, SFTPC, SH2B3, SLC10A1, SLC40A1, SMAD2, SMAD4, SMARCA4, SMARCB1, SMC3, SMO, SMTNL2, SOCS1, SOX2, SOX9, SPEN, SPOP, SRC, SRSF2, STAG2, STAT3, STAT5B, STK11, SUFU, TBL1XR1, TBX3, TCF7L2, TEK, TENM1, TENT5C, TERT, TET2, TFR2, TG, TGFBR2, TGIF1, TMEM170A, TMEM51, TNFAIP3, TNFRSF14, TP53, TP63, TRAF7, TSC1, TSC2, TSHR, TYRO3, U2AF1, UBR5, VCF1, VEGFA, VHL, WT1, XBP1, XIRP2, XPO1, ZFHX3, ZFP36L1, ZNF750, ZRSR2
